Paper: PMC4128342
Gene lists read by software from the paper's tables and supplementary files (Rummagene). Names were converted to human gene symbols, whatever the organism studied; row order is not kept.

Column: v1.xml-Table_1-Abbreviations
Genes (30): AR, ATF3, BATF, CBFB, EBF1, ELF1, EP300, ESR1, ETS1, FOS, FOXA1, FOXD3, FOXO1, FOXP3, HNF4A, IRF4, JUN, JUNB, KDM1A, MAF, MYOD1, RELA, RORC, RUNX1, SMAD3, SOX2, SRF, TBX21, TCF3, TFAP2C
